Paper: PMC10264248
Gene lists read by software from the paper's tables and supplementary files (Rummagene). Names were converted to human gene symbols, whatever the organism studied; row order is not kept.

Column: 41556_2023_1152_MOESM4_ESM.xlsx-Figure_3-Unnamed_0; 41556_2023_1152_MOESM4_ESM.xlsx-Extended_Data_Figure_6-C
Genes (4): GZMB, IFNG, IL17A, TNF
